Paper: PMC9582734
Gene lists read by software from the paper's tables and supplementary files (Rummagene). Names were converted to human gene symbols, whatever the organism studied; row order is not kept.

Column: mmc2.xlsx-Forwarded-GeneID; mmc4.xlsx-forwarded-GENE_SYMBOL; mmc4.xlsx-forwarded-GENE_SYMBOL_1
Caption: Supplementary data 2
Genes (55): TSPYL1, EIF2B4, GTF2A1, UTRN, MVD, EFR3A, MAK16, GPATCH2L, SREK1IP1, XRN2, FYCO1, CARS2, DCP1A, ADAR, TSPYL5, JCAD, RPRD2, NOSIP, ACAA1, NAPRT, LOC128125817, XIAP, RAD21, COX5B, MYC, RPP25, NF1, RC3H1, GTF2I, SAMHD1, NOLC1, AIMP2, OBSL1, YJU2B, MDM2, YOD1, KAT8, EAF1, CCNT1, SYT11, GTF3C4, UNC119B, DCAF15, GTF2H3, ATP6V1A, MPG, PKN1, ZKSCAN8, TNPO1, AEN, ARHGEF1, DIP2B, PSD3, HNRNPM, UBQLN2

Column: mmc2.xlsx-Exclusive-GeneID; mmc4.xlsx-exclusive-GENE_SYMBOL; mmc4.xlsx-exclusive-GENE_SYMBOL_1
Caption: Supplementary data 2
Genes (464): FAM78A, MYOM1, DIDO1, NISCH, UBASH3B, TRMT5, CCT8, SEPHS1, SLC7A2, ETV6, NFKBIB, WHR1, TRAPPC12, TOPORS, PROSER2, MTSS1, NDRG1, PSMC3IP, GAR1, P2RY8, NME1, BLTP2, NEURL1B, ANKRD27, SH3PXD2A, ABCD3, ARMH4, ZFP92, PHAX, EIF3M, RTKN, CHMP6, PEAK1, TRIML2, KIAA0232, RPL4, ZBTB8A, PLEKHA2, RALGPS2, ZNF816, RPL22L1, ARHGEF7, MLH1, INPP4A, PDGFRL, PRKRIP1, EIF1B, EXD2, CEP41, FGD6, MTMR7, ACTMAP, PSME1, RASAL2, ALDH1A3, NEDD9, PRR5, PSME2, OTUB2, CNDP2, PSMA5, TRIM2, ZBTB7A, LOC128125814, MXD1, FBXW7, IL17RD, BRI3BP, HSP90AA1, IL24, STX6, HNRNPUL1, TNPO2, ACSS2, PMS2, NOS1AP, ADAT2, CLGN, CBFB, CREB3L2, NUDC, RPL14, RPS3, TNNC1, BDNF, GNG11, TRA2B, RIMOC1, RNF166, BTF3, POFUT1, KLHL5, FCHO2, SSH2, EFHD2, CNTNAP1, PARD6G, ATP6V0D1, CP, GNL2, LRRC56, CDK3, CDKN3, SEMA6D, CHCHD2, SORBS1, EHD2, AK4, ACTC1, NT5DC3, ASCL2, CLASP1, CLDN3, CCR2, ANKRD22, ZBTB6, TFAP2A, CASQ2, RNF141, NNT, RPS4X, THAP10, EPB41L1, PHF13, PSMA3, CPT2, PALM2AKAP2, PRKACB, CCT2, HLCS, LRRC3, CDK4, QDPR, DTL, IGSF11, HPCAL4, IFT70A, PSMC4, FANCL, MOCOS, MRPL33, GK5, TCAP, MCL1, VANGL1, TADA1, TPT1, ZNF287, TNNI3, H4C16, STON2, BTBD3, ANKS1A, CALHM5, RPS12, EIF3I, APOBEC3F, CNNM2, UTP4, HDLBP, OAZ2, LIX1L, KLHL8, TBX20, SPPL3, GJA1, MPHOSPH8, BCL2L13, KCNK15, RPL11, GPM6B, LRGUK, HCCS, CHD6, AP1M1, AMOTL1, GPR3, ITPK1, DSC3, PI3, PAICS, EIF5A, EIF3H, NEIL3, TBL1X, ADPRS, MEAK7, PAQR8, SECISBP2L, TPBGL, RETREG1, KANK4, PGM2, STX11, AIRIM, NAP1L1, IL1R1, YAE1, DMAC2, DTWD1, RPS6KA3, SP4, CYP2U1, SEMA6A, CTNNBL1, LRRC15, FLNC, RSRP1, KBTBD11, SNX27, EPB41, NHEJ1, GJC1, LSM2, SYT2, PEX6, ZNF500, SLC25A32, GHR, MEGF9, COX7A2, PPP3CA, C1orf226, EEF1G, ZNF460, NEBL, RPL23A, PGF, RPL28, ZNF610, MICAL2, CRTC1, VCL, PHF1, TALDO1, MUTYH, STYXL2, RPLP0, C1orf122, KCNJ2, ETF1, ALG13, PEDS1, FOXD2, MORN2, ARL13B, MED24, SMIM14, CCDC32, GEN1, TMEM54, KIF20A, KLF6, FAM161B, ZSWIM5, MCRIP2, CHORDC1, PPP1R1A, ACP1, DIXDC1, RINL, ACSL1, TTLL12, TNFAIP1, TFEB, PCYOX1, MYH9, PDPK1, UFSP2, C3orf70, HPS3, IQSEC2, H2BC18, GRAP, KCNE1, SHE, CSTF2T, GTPBP2, CSTA, UNG, CRY2, PUS10, RNF24, NUDT4, PTPN9, RPL23, ST6GAL1, CKAP5, RPS20, GPR27, TET3, RPS18, RNASE4, EEF1A1, AIMP1, FOXJ2, IP6K2, HSDL1, ECEL1, GAL3ST2, NPR3, MPPE1, DNAJC14, LOC128031837, TP63, CARD14, ARRDC2, THEM6, RBBP6, FAM199X, RIOX2, PDSS1, PIK3IP1, XPO1, CLEC17A, MYBPC3, TMEM47, KCNJ15, VSTM4, SCNN1D, RPL6, BCCIP, ALDH3A1, CENPL, PREP, SPIRE1, PARN, FABP3, YEATS2, NPAS1, RPS6, FOXL2, DYNLL1, OSCP1, FRAT1, BRAT1, GABPA, HAL, NCOR1, SH3RF2, CCNT2, NT5C2, L2HGDH, ERVK3-1, PLXNA1, CMTM1, GNL1, MAPK1, ELFN1, EPC1, MIB1, RCBTB1, CCNJL, RAB2B, RAB33B, RPS11, RPS5, TTN, MLIP, KIF18B, TAF5L, NEURL2, TREX1, APBB1, EIF3E, MMP15, GNMT, MRPS24, LUZP1, PRR20G, NKX2-4, ANKRD10, FBXL20, PSMB5, TNNT2, AMN1, CITED4, RPSA, ZMYM3, VPS26C, IRAG2, TMEM216, RPL35A, MB21D2, LSM10, UCHL3, TRIP11, PRSS35, MTMR12, SERAC1, IPO5, MOCS3, ALDH9A1, TEAD1, ACTA1, INO80, ELOVL4, CDC25A, ABCA12, PDCD4, NGFR, IRAG1, PPARGC1B, EEF2, FOXO3, PARP4, RACGAP1, CTDSP2, KARS1, TBC1D14, SLC16A13, LENG8, MYH7B, FERRY3, MB, IFT70B, S100A1, PPP1R3B, EIF2S2, RYR2, BTAF1, IQSEC1, SUPT7L, HEBP1, LOC102724159, PKNOX1, PIK3R1, SLC46A1, AGAP2, MDM4, CLEC10A, ZNF165, OCLN, HPRT1, STK35, FBXO31, PRR18, COMMD5, KLF13, VPS13D, PDK2, NFKBIZ, CSDE1, ARHGAP12, ACTR10, RIOX1, ZNF91, DEDD2, PPP2R3A, CUL9, RPL3, DSP, NDUFB4, KCTD12, GINS1, RIN1, CA5B, BBS5, ZC3H4, SLC25A24, LIMS2, WASF2, ANKRD44, LNX1

Column: mmc2.xlsx-Intensified-GeneID; mmc4.xlsx-intensified-GENE_SYMBOL; mmc4.xlsx-intensified-GENE_SYMBOL_1
Caption: Supplementary data 2
Genes (1849): FES, TGS1, MECP2, MAPK7, FSTL3, FKBP4, MT1A, GRAMD4, CYCS, EMB, ZNF446, TBC1D16, RBM12B, CALCRL, TRAF3IP3, MYOZ1, TTC4, ILDR1, TBXA2R, TFPI2, CTTNBP2, TAF1C, RGS19, CCND3, WWC1, PCTP, MYB, GSAP, RGMB, SRGAP1, MAP3K20, JARID2, HSPH1, SPRY1, GNB5, PTPN3, GIMAP8, BMP6, ZNF366, RILPL1, ISG15, SPRED2, TBX18, RNF115, TBC1D12, CHST7, CXCL10, SESN1, CFLAR, NADK2, MT2A, GBP7, PIR, DNAJB1, ACSS1, EML4, MAP2K6, SH3BP5, SLITRK4, INTS10, METTL13, PICALM, OPN3, CASP1, RNF114, CMKLR1, SMYD5, ZNF614, FMNL1, TIPRL, ZNF710, DENND4C, KBTBD4, SRC, TBC1D1, SZRD1, IL17RA, PNO1, EBF1, MLX, OLR1, MAP3K4, L3MBTL3, RFC2, VCAM1, KRR1, TNIP3, TNS1, FBXL3, CORO1B, PENK, RPS6KA1, ARHGAP45, CD69, SYTL3, ITSN1, FTSJ1, SEL1L3, ADORA2B, HECW2, CCR7, RASL11A, LITAF, TANK, TSPAN15, PPP3CC, BCL7A, PTEN, ATF7IP2, PMEPA1, KIFBP, PAQR4, ADGRG5, STK3, TAPT1, BACH1, SIK3, FAM107B, SELE, PPP2R5D, MMD, TXLNB, MID2, PNPT1, JDP2, SYN2, CYLD, ATF7IP, PYGB, GBGT1, IL36RN, UTP20, HCAR2, ITPRIPL2, PPFIBP2, LDLRAD4, GPR31, WDR3, MAD1L1, C21orf91, EHF, POC5, RELL1, TMPO, BMP8A, RNF19B, TNFAIP8, ARRDC3, DDX52, SRXN1, PPP1R21, ASB1, PPP1R14C, SLC48A1, ST3GAL2, CORO1C, AMOTL2, HCK, WLS, MEFV, GPRC5B, EGR2, NDNF, CCDC71L, SAMTOR, NAA50, ILF3, COL15A1, FZD1, NR4A3, GNAZ, EFNA1, PSMA6, EIF5, ZFYVE16, CX3CR1, SMS, SH2D4A, CSNK1D, TNFRSF9, HUS1, DPP4, CERS4, NUAK2, GRAMD2B, DESI1, CLCN4, CDC14A, TGFB1I1, IRS2, TFE3, P2RY1, SLC41A2, NFS1, WDR26, TBC1D8, EDEM1, PTPRE, TYW5, STX2, OSBPL5, RAP2C, GRAMD1B, AK2, IL36G, RHOB, ARHGAP23, MEF2C, ARHGAP10, SOCS6, INKA2, DDX20, MARCHF1, FUT4, BCL2A1, SLBP, P2RX7, NINJ2, BAIAP2, DLC1, DHRS3, ATP6V1B2, AFF3, HERPUD1, HDHD5, SLC31A2, LRRC49, FAM124A, PGM2L1, TLR8, TTC7A, IL15RA, DNMT3A, GLUD2, PRDM1, BAZ1A, LMNB1, FNDC3B, SH3BP2, MORC4, RBM19, NTSR1, GRIA4, WDR35, PSMD11, NOP14, ARL4A, DUSP10, PLK2, PIK3AP1, ZFAND6, IL10, NAB1, GADD45B, ZNF24, RASSF4, CNPPD1, ADGRD1, DIRAS2, TENT2, GPAT4, DNAAF1, TEK, CSF2, BDKRB2, ACTN2, CXCL9, FOXF1, LRRC14, GRSF1, HEATR3, MAP3K5, CLASP2, IL27RA, PERP, NCBP2, STARD13, KANSL3, ILK, TNFRSF4, BLTP3A, FNBP1, EIF2AK2, KLHL30, TFAP2C, ELMO2, ADAMTS8, LRRC32, VEGFC, YWHAH, LAMB3, CHST10, LIAT1, DNMBP, CH25H, ATP2C1, FADS2, PXN, SACK1B, NPLOC4, PHLDB3, HERC1, GPR65, COPS8, ZNF219, GBP5, EIF3A, SYNJ1, B3GNT8, EGLN2, PAPSS2, TRMT10A, ZFAND5, PIGV, SATB2, PRR12, ZNF92, TBX21, RDX, DMXL1, SLC27A3, SLC4A4, RTP4, SAP30, IL18RAP, RCBTB2, PGRMC2, SYNE3, TMEM218, WDR81, ZDHHC4, ATF3, TMEM70, STK17A, ZFYVE21, TBX2, C1orf162, MCCC1, DPYSL3, GAB1, EEF1AKMT3, IDO1, FZD7, RILPL2, TLR4, SPSB1, CCL23, CDYL, NOS2, SMCO4, SPECC1, TMIGD3, CAMSAP2, PTGER2, UBC, EIF4E, UBL4A, TEC, TPM1, DENND3, STAT5A, RASSF3, ATOSB, POU4F2, MSH6, OSGIN2, CBLB, UBN2, PHF11, SOX13, KIF17, ZNF319, SCLY, TXNL4B, KIF13A, CD80, SNX20, SAMD9, HES4, SHOX2, PARVB, PPP2CB, NOC3L, ELP2, NXF1, OAS1, PSTPIP1, LURAP1L, MTMR2, ACVR2A, GTF2E1, TNC, TMEM64, SFMBT2, UNC13B, LOC128125822, PDE7A, TRIM3, RAB3IL1, RASSF2, RNF126, TMEFF2, GPR141, SMG9, ADAMTSL2, SNAPC2, HDGFL2, PRRG4, RAB20, IP6K3, OTUD4, ZDHHC9, CASP5, CKB, MAPKBP1, SQSTM1, RNF13, CBFA2T3, RNF175, RHOG, MRPL34, FBXO7, SNX33, DNAJA4, NUDT5, PLAC8, IL13RA1, WNT7B, HIVEP1, TMEM123, KMO, HMGB2, PHF8, NIBAN2, ZFP28, PHLDB1, RASSF1, LINGO3, MYO1G, S1PR1, ZYX, CEP19, OGG1, NEDD4, RAP1A, B4GALNT1, RALA, SNAP29, SPTBN1, WWC2, MCAT, DAGLA, DNM2, PTP4A1, AP2A2, KLHL4, SWI5, JADE2, STC2, ETV5, G0S2, SNN, ZFYVE9, MXD4, CDKL5, KLHDC10, NUDT16, SSH3, SERPINB7, ACKR3, DSTYK, NUP35, SAMD9L, PRKAR2B, PDE4DIP, ROCK1, MMP10, SFRP2, PTCH1, TMEM37, TRAF1, RRP15, SNX10, ARL4C, CTNND1, OXCT1, GLUL, CNKSR3, DDIT4, BCAR3, SDCBP, FEZ1, CCDC112, SBNO2, PCDH7, UACA, BMERB1, BIK, RIPK1, NUDT19, ANKRD33B, SIRT6, CD38, ELK3, FHL2, RNASEL, USP28, ACACB, ZBTB16, TK2, THAP8, ZDHHC7, RRAS, ARRDC4, DMAP1, RAB7B, SLC45A4, EED, IDH3A, EOGT, TXNRD1, RAB11FIP5, TNFRSF21, TP73, NEDD4L, CCL1, ZCCHC2, ERO1B, FGD2, SNAI1, PLEKHM3, PLAT, AP4E1, DNAJB4, HOMER1, MSANTD2, TRAM2, NR2F2, MPC2, ING2, CDC16, ANKRD28, ISLR, MTMR11, PLA2G4A, ID2, ARHGAP17, SLCO3A1, RAMP1, IER2, GABRG2, PLA2G4C, RIMS1, FAM43A, CEP68, PHIP, NUMBL, DPF3, PRKAB1, TNFSF10, NEURL3, CYB5D1, SLC1A3, KMT2E, CASD1, H2BC4, MAP2K1, TST, TSPAN18, MT1G, PTK2B, CYTIP, CD163L1, RABL3, PFKFB4, PMAIP1, SLC35F3, MSC, HLX, HES1, RASA2, HMOX1, CARD6, GPATCH4, SIRT3, APCDD1, SRPX, RAB27B, GNA15, EZH2, FIGNL1, NUP98, ELOA, MT1M, CXXC5, SCYL2, GBP3, BMP8B, TET2, WIPI2, MED23, ECHDC3, GABARAPL1, LHX2, HECTD2, DDX3Y, CCL5, PIM1, NPTX2, SMAD3, SMOX, E2F7, MYEOV, TRIP10, DKC1, MEF2D, PGD, LOX, PDP1, ADPRHL1, SAMSN1, FPR1, SNX11, ATXN7L1, KMT2C, NPFFR2, ANP32E, TEP1, B3GNT5, TNIP2, UNC45A, WDR25, TEX2, CCL19, TYRO3, CLEC2D, MPRIP, KDM7A, RARG, PCYT2, PELO, RIT1, NQO1, NOL10, ASAP1, ASAP2, BRWD3, SH2B3, NFE2L2, LHX1, CALHM6, DMD, PCDH9, CLDN5, ZEB2, KLF4, BCAT2, DNAAF19, CLIP2, COL8A2, CCDC40, IRS1, FLOT2, PRICKLE1, SLC35E3, UPB1, IFNB1, ACVRL1, TAGAP, SIM1, NINJ1, SBSN, DUSP6, LONRF1, SLF1, PARP8, B3GNT6, PRDM8, ASCC3, CAMK4, PML, CASP7, SDC3, MKNK1, MINDY3, USP4, KAT6B, TMSB4X, MT1F, SLC44A2, RFX2, NFKB2, FNDC3A, GYG1, TUBB2B, DCAF13, LPXN, INAVA, GHITM, HHIP, ITPKC, NAMPT, GIMAP2, WBP4, FCAMR, SATB1, TIPE3, PFKFB3, DAPP1, PIAS3, CD70, EMSY, AP1S1, MRPS27, SYN1, BZW2, C2orf69, GBP4, ARMC12, CHKA, NCOA3, B4GALT6, EIF4A3, SGTB, RASGEF1B, DYNLT5, CRLF2, HERC6, NUDCD1, KCNG1, LBH, RECK, TNFAIP2, FZD9, BBS10, BPGM, PBX3, SEMA4A, IRX3, DTX3L, RGS7BP, MAFF, SLFN5, PITPNA, CHST2, LYVE1, PI15, EPHA1, NEXN, C22orf42, OLFML2B, TRPM2, CCL22, CD83, APOL6, TMEM119, DCXR, PLXND1, ADD2, TSC22D3, DOCK10, NEK6, MOB3C, LCA5, NKX3-1, KIF13B, TACC3, TNFSF18, CIITA, HUWE1, ASH1L, WARS2, CD24, C3orf38, PHACTR2, LGMN, IER3, FAH, BANP, SLC19A1, CSPG4, NGF, CCP110, GAS2L3, WIPI1, TASOR2, MTUS1, LDHA, CEP131, BLOC1S3, RFNG, NDST3, MAP2, IFNLR1, FLT1, SEMA3A, MINDY2, OXTR, INPP5D, H3-3B, RGS14, HMGA1, MYCBP2, PLEKHA5, RNF144A, OLFM2, PGLYRP2, CMIP, STX5, PPP1R18, BRCA2, CREBRF, ATAD2, ZMYND8, BAALC, KLHL24, PCDH10, CAPN1, UTP25, TEX10, FLT3, HSPB7, SEMA4D, PIAS2, GLIS3, SP100, PXK, ERRFI1, GALNT12, DNAL4, ETV3, STEAP3, MTF2, GPR183, CA8, MID1IP1, B4GALT5, RHOH, TP53BP1, CSGALNACT1, GJB2, NKPD1, WDR91, DCBLD2, TPRG1L, PIK3CG, GPR137B, SPATA2, SSH1, SIX3, SVIL, WIPF3, NSMAF, KDELR3, BBS4, HNRNPU, YWHAQ, ROCK2, IER5L, PCED1B, NT5C1A, EGFR, IGF2BP2, IL33, DOK1, ME2, MAP1LC3C, PIWIL4, TRIM38, FIG4, GCH1, BEAN1, MLLT6, GAPT, BHLHE40, RASSF7, SGMS2, LAMB1, SPART, CORO6, CD72, MIF4GD, PRAG1, PRRC2A, NHSL1, BCOR, PDGFRA, ME1, ERBIN, DUSP1, RBM38, RND1, ARID5A, ANKRD42, IRX5, ATG2A, SNX9, ATXN7L2, HPS6, PRKCH, SIN3B, KLHL25, HIP1R, PEX5L, SAC3D1, RAB8B, HBP1, FSCN1, NT5M, CHST1, RSRC1, PINX1, KCNQ4, CDYL2, DDB1, PLEKHF1, AASDHPPT, ABHD2, KIF21A, ESYT2, IRF8, ENTPD6, TRAFD1, PARD6B, USP35, SOX4, ASNS, HEATR1, GIMAP6, INTS3, EAF2, FAM117A, CSRP2, BIN1, FGF2, LIN54, IFIT5, GFOD1, TRPA1, CFAP95, MRTFA, KLHL26, ACOT11, SERPINF2, UBE2F, KSR1, PPARG, AMIGO2, TCF7L1, EMP2, DNAJC6, ADCK2, ENPP5, CEBPD, SCYL3, CTSC, NIPAL3, PDHX, HNMT, EXO5, PTPN18, BLM, IL1RAP, QTRT2, RGS3, GPR85, ALOX5AP, CHD9, FAM13A, RAPGEF2, MAP3K8, BCL3, TLR2, PKM, CD86, TFB1M, ARID5B, IL18, FSTL1, CMPK2, PUM3, MAFG, KLF15, DAAM1, TFEC, HEYL, ABHD8, FASTKD2, TAF8, NCK2, IL6, CKAP2L, ZIC2, SRGAP2C, LRRC38, HSPA9, TSR1, TTC19, RFX3, MLNR, TKTL1, DKK2, PRRX1, CYTH1, SEC22B, N4BP2L1, ASPNAT, BHLHE41, MEIS2, ABR, CXCR5, LINS1, ROBO4, JUNB, UBALD2, RXFP1, DUSP22, SMG5, GNAQ, MPZL1, ECI2, IFI16, APIP, COL8A1, PTPRO, FANCE, SPTLC2, UTP15, KCNC4, UBE2R2, XRRA1, KLF5, HCAR3, ARL5B, ZBED5, SLC15A4, OTULINL, C2CD4B, MBD4, UST, ATF5, TNFRSF18, ARMC8, ST8SIA5, ARHGEF10L, ADORA3, OPTN, POLR3D, PMS1, ZNF395, GRHL1, LARP1B, EPHA3, GAB2, EEPD1, TRMT61A, CD274, CLIC6, PTX3, RUNX1, CASP4, SOX7, JMJD6, LRCH1, CBR3, SEC14L2, PKP2, TRIM21, ZFP36, TNS2, CACNG4, STAT4, ATG7, PLD1, VIT, NQO2, HSD11B1, MRPS30, MTHFD2L, SNX8, LCP2, INTS15, SMAP2, SLC25A1, C3AR1, EXOC3L4, EYA3, SMAD7, FKBP5, DENND5A, MMP12, PABPC1, AJUBA, LRRC42, AAGAB, GRAMD1A, STXBP6, CEP135, SLAMF7, CRYBG1, SOBP, MYBL1, RAB10, ASF1A, FBRS, STK24, VXN, PALD1, TMEM14A, TRAF3IP2, TRANK1, CTPS1, RNF187, RUFY1, PABPC4, NCF2, EVA1A, SLA, SNX7, NRBF2, CFAP251, ITGB8, PROS1, RLF, NRAP, DUSP14, CDK20, ZNF296, TUBB6, CEACAM4, ERGIC1, NOCT, MAPK14, RNF2, MGAT4C, BICRA, SHROOM1, EOMES, PTPN1, KYNU, EZR, PDE4B, RTL8A, NIBAN1, SH3GLB1, DNAAF9, RFFL, HIVEP3, TLE3, BTG1, REV3L, SERPINB9, BAIAP2L1, STOML1, ZCCHC4, CCDC30, CEP43, JAG2, CCNE2, EDARADD, TMEM65, SSX2IP, USP12, ZNF699, PRKD3, B4GALT2, PCDH17, TMEM165, JADE1, INSR, C1QB, IGSF10, AOC2, POPDC3, WARS1, FBXO4, HMCES, IL16, SLC30A1, REEP3, NKAPD1, TMOD1, PYM1, IFT57, RBM43, KDM4B, CLTCL1, ROPN1L, SRGAP2, LRRFIP1, BTG2, CD163, SF3A2, POLR1C, MAML3, KDR, DGKA, MUS81, DCAF12L2, BNIP1, CC2D1A, SGK1, KCNMB1, SIPA1L1, MT1X, STK17B, MACIR, CASS4, PMM2, XPC, EHD1, MBNL1, MAMLD1, RIPK2, FDFT1, DOCK11, ZMAT5, LRRK2, RUNX3, DHRS13, PRR32, KLHL6, ACER2, KCTD21, B3GALNT1, TRIM5, SERTAD3, RFTN1, DNAH11, BLZF1, PRDM2, SELPLG, NFIL3, S1PR2, MAPKAPK2, MAP2K3, RAP1GAP2, SPAG9, DACT1, NLRX1, PAXIP1, NFAT5, UNC5C, SELENOT, SNUPN, TMEM150C, UPF3A, PFN2, CEP20, INSIG1, FBXO42, ZC3H12C, RRAGC, HDAC9, MALT1, FOS, PPP1R15B, GP1BB, PTGS2, ACOX1, CTHRC1, CEP170, PRMT9, ITGA1, SH3PXD2B, DTX4, CDC37L1, TLR7, RBM17, TMEM237, ENTPD2, CA2, ADORA2A, MORC1, EML5, ADPRH, RCL1, FAR2, PLEKHA7, TAB3, MARCHF3, WNT9A, GART, PI4KB, RRAGA, IRF1, AFTPH, AHDC1, C19orf44, ENPP4, ARHGEF37, CRTC2, SDCBP2, MORF4L2, CXCL12, SHROOM3, TNIP1, PRDX1, CRACD, TMF1, MED14, PPM1B, GLMN, IFNGR1, ZRANB2, ABLIM3, GTF2B, FHL3, PARP14, RAB11B, C1orf35, RGS2, LAMP3, FFAR2, NFE2L1, LMO7, EPS8, CDKN2AIP, PDLIM1, IL12B, TSNAX, ADRA2C, ZNF335, MSL1, CNPY3, MTF1, RNF34, MIDEAS, ABLIM2, RPS6KA2, FBXO11, SYNM, PATL1, GEM, LANCL2, R3HCC1, LRRC8A, BBS12, PXYLP1, PSMD1, IL18R1, RRAD, EXOSC9, SLAMF8, PLAGL1, ZNF581, ACOX3, DCAF6, TANC2, ZC3H12A, NCOA5, KCNK13, FILIP1L, IL1R2, WDR13, SEC14L1, TFB2M, RBPJ, RBM47, CDK16, TPST1, EGLN1, CLEC4E, SERGEF, LINGO1, IRAK1, SKI, LRIG1, DSC2, STK26, TBC1D30, JUN, PRICKLE3, WSB2, LYN, AFAP1L1, BARX1, LRP6, NFYA, NOAZFP, SERPINB4, SP9, SMIM3, PXDC1, SIX2, ANKRD1, KLHL36, LOC102724428, SLC13A3, CCDC88A, HVCN1, E2F5, LEF1, CGAS, PACSIN2, AKR1B1, OLIG2, ABHD11, ARHGAP25, SACK1D, ARHGAP31, UQCC6, ANXA5, AK3, ABCB10, RHOF, TAMALIN, PPIF, HSD11B2, ZFP36L1, DMXL2, LAP3, TLE4, SMG7, APBA2, USP31, USP3, TASL, ABHD15, OSGIN1, CBX2, TRIM8, TTC39A, RNF19A, TANC1, ZBTB7B, CCNG2, ALAS1, SNAPC1, TSHZ3, COL9A2, ATP13A3, WEE1, SSBP2, FGR, SLC6A9, CCSAP, CKS2, UBFD1, DDX47, HMGB3, FYN, MACC1, STAT1, HGSNAT, ZNF618, PEX11B, ARHGAP18, ABHD4, ZNF521, ABHD17C, RAPGEF1, HEPHL1, MARK3, MYO10, IL15, BATF2, PHKA1, TMEM51, KITLG, CYSLTR1, TWF2, CCL17, UBL3, MBP, IKZF1, P2RY6, KLF3, TRIM25, SAXO6, GBP2, NCKIPSD, DEF6, PLAGL2, CHAC1, PIP5K1C, ZMIZ1, PLCB4, PTGR3, OSR2, HERC5, ACTR3, NSUN5, RASD1, PANX1, CSRNP1, HMGA2, TLR1, TMEM200A, CCDC50, UGCG, TP53BP2, PDK4, TRPS1, RCAN1, POU2F2, MAP3K6, RICTOR, USP53, CMAS, HS1BP3, GCNT1, MT1E, HES6, CGN, SMURF2, TRIM36, GAS1, USP11, PCM1, GPER1, DLG3, CXCL11, INSIG2, TBX15, GOLGA7, BIN3, RHOU, ROS1, ZFHX2, IFIH1, NABP1, TRIM58, CCL2, DENND2B, PER1, BMF, ADSS2, POPDC2, CLDN1, NFKBID, SLC39A1, PPP1R37, STAT5B, TMEM52B, APAF1, NCF1, ADRA2B, KIF9, PRRC2C, WRAP73, PDGFA, LGI3, ARMCX6, TRABD2A, PIM2, MAP7, REL, ELK1, DENND4A, ABITRAM, C11orf68, PLEKHO1, KLF7, ITPKA, NFIC, ARHGAP20, MARCKS, GABRB2, PNP, HIP1, POLR1H, COQ8B, FBLN5, GCLC, SERHL2, SLCO2A1, RILP, ADAMTS4, ZBTB10, CALM2, RGS16, ITGA6, SLC7A11, HGD, IRGQ, GSTM3, FBXO30, ORMDL1, SIGLEC14, GPD2, CHD7, GCLM, TRIB2, SH2B2, BCL11A, CCL4L2, NAGS, BLVRA, PBX2, HELB, CHST14, ESF1, BTBD8, MYO1F, CLN8, PTAFR, ETFDH, DUSP7, ISG20, NAP1L5, MPST, DYRK3, SYNE1, RAB33A, ZNF189, CELF2, TMEM140, TES, IRF2BPL, PICK1, ETV3L, PDE4A, ACSL3, TBL1XR1, S100A10, GATA6, SYT17, SLC30A2, PEAK3, LMO2, TUT7, TXNL1, UVRAG, KIF21B, TAF1A, RTN4RL1, RNF144B, KIAA0513, UBE2Q2, TRIM63, SNAI2, FSD1L, EDNRB, SLC41A1, GSDME, USP2, GORAB, TUBE1, GPR68, STK40, SEC22C, PTGER4, NOD2, TRMT6, WDR73, MAP1B, ARID2, ETNK2, EGR4, F2RL3, NTN1, ADRB1, CPM, TUBB4B, HNRNPA0, MED13, DPY19L1, ING3, RARA, UBTF, N4BP2, SPEN, SP3, NKX2-2, ZNF267, PDHB, TIPE2, ZBTB47, REXO4, UBTD2, TOM1, RPAP2, AKNA, GLT1D1, SLC25A37, AHR, NAF1, CTNNB1, PHF23, KDM6B, SMARCA2, MARVELD1, FOXP4, OLIG1, ZNF277, HNRNPC, DNTTIP2, IL1B, NCOA7, NPL, OTX1, TRIM35, PDE7B, SOCS3, NACC2, FOXN2, HCN4, CPPED1, CCDC149, BIRC2, TMEM138, LIMD1, LRFN5, WIPF1, UBE2H, PSTPIP2, FAT1, JAK1, RWDD2A, PHC2, GAREM1, AGPAT2, BLOC1S2, TMEM121B, STAT2, PRMT1, C1QTNF7, PMP22, LIFR, TNFSF15, CYP27B1, FOSL2, C1orf21, PIK3C2B, DNAJA1, POLR1F, SPAG1, RP1L1, DDIT4L, MCUB, ROBO1, APOBEC3G, QPCT, FMN1, SEMA3D, COPS4, SMIM12, ADO, CREM, NR3C1, ABHD12, GDPGP1, GPR88, BBC3, ADGRG2, SHFL, MLF1, CRACDL, OLAH, FAM20C, STRBP, PSMG1, PARM1, FDX1, PHAF1, MMP1, GGNBP2, NOP58, MSANTD3, DAPK1, PALS2, F2R, LACC1, FBXO38, RCAN3, ADH5, MPV17L, IL1A, TCF4, VSTM2L, PDPN, ARL8A, KPNA4, TRMT1L, CD48, CNST, SFMBT1, IQCB1, ING1, TXNIP, CDC20, CHMP5, MKI67, ATXN7L3B, CDKN1B, LRIG3, DDX60, JMJD1C, SCG3, RPAP1, IRAK3, NAA20, TMEM131L, SLC44A1, CYP2R1, NAV1, GADD45A, PKD2, TSPAN14, UGP2, SWT1, CLIC4, FOXO1, CAMKK1, PPP4R1, SLC25A19, PLIN3, BET1, ZCCHC17, C16orf54, YPEL5, ZNF34, RNF215, KLF9, TMEM150B, PEA15, ACOD1, PHLDA1, AKAP12, TGFB3, CYRIB, CCNQ, TADA3, CEBPA, EDN1, ETS2, ETV4, NAGPA, CHIC2, PRKAG2, WBP2, NAB2, GBP1, RRP12, ETV7, MS4A7, ALDH7A1, RUSC2, FADS1, SLC35C1, AFF1, PAQR9, FAM53B, BEX4, RTL9, ADD1, THOP1, MYCL

Column: mmc2.xlsx-Buffered-GeneID
Caption: Supplementary data 2
Genes (354): NELFB, SH2D3A, XAF1, DHX36, SETD4, IRF9, ATP2B1, TMEM243, CSPP1, VSNL1, GRB2, DSE, TTC39B, KLF10, EIF3J, PRMT2IP, LTA, SRSF10, ZNF555, KIAA0408, CDADC1, STARD8, HMGN3, PLCD1, AARS2, ADAP2, SLITRK2, MARCKSL1, ARL8B, EPHX4, MTRR, GTSE1, FRMD7, SGIP1, KIAA0753, MAS1, ZC3HAV1, GDF11, TNFSF9, ZNF71, INTS6L, SAV1, PDCD5, PARP9, TRIM65, SPATC1L, VIM, RAP1B, NAPA, TMEM217, ARF4, NOL11, USP15, HMMR, IRF2BP2, SH3GL1, RIN3, DCAF4, HECTD3, YPEL1, CNOT2, CDC42EP4, GINM1, SH3RF1, HS3ST3A1, SCN1B, ITPR3, COL4A1, STK10, AKIRIN2, GP1BA, HEATR9, C7orf25, CCDC107, TNFSF13B, NOL6, USP30, MARK1, OTUD1, NMNAT3, ZNFX1, MAP4K4, NEK3, AKTIP, ACVR1C, BMAL1, CCND1, PCYOX1L, ZBTB46, GPR153, MED12, LRRCC1, PSPC1, UFM1, TTLL4, PHLPP1, ATP10A, COA1, B9D2, GPR157, GTF2F2, PPP1R3G, MASTL, POC1B, CCDC180, DMWD, CREB3L4, IFT22, STRA6, C1QC, LRRC8D, SRGAP2B, UNC79, EIF2AK4, HYAL2, CHMP1B, PI4K2B, CIC, APH1B, UBAP1, NLE1, TWNK, ARHGDIB, SIRPA, GARS1, VCP, STXBP5L, TMEM43, RPS6KC1, TEX9, EFNB1, TMEM268, KANK1, CES2, USP7, CFL2, NRSN1, BTN3A1, HLA-DQA2, SEC24C, KCNV1, GPATCH2, CARD16, LGR4, NEMP1, UGT8, NAV3, ZC3H13, FURIN, COL5A2, PLEKHA4, USB1, ARID4B, DLL4, IDH2, ZNF438, PDE5A, SLC2A5, PHF24, RUBCN, RAE1, NUMB, TFPI, IGFBP3, EFNA5, IPO13, HMGB1, TSC22D1, PPIL1, ZNF350, COXFA4L3, SLC22A16, PGS1, TMEM116, TMEM231, GON4L, KCNS3, DRAM1, TPRA1, CWC22, VLDLR, HSCB, GLTP, DCAF1, ZNRF2, CD40, GPX7, THRA, TRIT1, MRPL42, CCNE1, PTPN7, RANBP3L, ARHGEF17, BIRC3, DOK3, DCAF12, LIG3, GJA3, CC2D1B, CHERP, HPD, PRXL2B, PACRGL, EVA1C, ST14, HMGCS1, CAVIN4, BASP1, AMPD3, CDKN1A, ESPL1, MYNN, CXCL6, CDC14B, ACVR1, PTPN12, TMEM167B, ZUP1, CHMP2B, APOL3, UBR4, PPP1R15A, GGA3, C2orf92, STN1, SLC5A3, ITIH4, HS2ST1, TPST2, PLIN2, PWWP2B, TTC33, KDM6A, TDP2, SOAT1, ARHGEF2, CITED2, IPO4, HMSD, NWD2, TLR6, AKIRIN1, RHBDF2, MAPRE2, RBM26, ILF2, GRWD1, MTIF2, SLC12A9, IARS1, SLC10A3, SETD1B, PELI1, PHGDH, SINHCAF, H1-0, CMYA5, C2CD3, AHRR, LRFN4, SYTL2, FBXO10, BCAR1, DHX37, POLR3E, COL24A1, GGA1, YTHDC1, INTS7, KEAP1, SHROOM2, TNFAIP6, ANKRD35, RHOBTB3, CEMIP2, QTMAN, LRRC8B, REPS2, ARHGEF11, PRMT5, CYB5A, GSK3B, ZDHHC14, DNAJB5, RGPD2, YBX3, TIMM17A, ELOVL7, NFKB1, UNKL, PARP12, SAMD8, KLHL38, ZNG1B, PPM1K, B3GAT2, GCFC2, CAPRIN2, PPIL4, CA13, VCAN, IFI35, BHLHE22, PIKFYVE, NPC1, NUP205, GINS3, ADGRL2, DNAL1, MFGE8, RMND5B, PSMB8, HPS5, SMC4, SCARF1, RBM48, ZSWIM4, LRRC71, ELL2, MACROH2A2, YARS1, N4BP1, TOGARAM1, VBP1, PPP1R9B, MAFB, MED26, NMT2, ZC3H8, EXTL2, POLG, ATP6V1H, USP16, PIBF1, BTC, MGST2, MINK1, MAST4, FGF18, CEP120, STYK1, GIPC1, PLSCR1, PITPNM1, SNX16, MLLT10, P2RX4, C11orf24, NECTIN2, H2AC6, CEP290, NAA80, NT5DC1

Column: mmc5.xlsx-RBP_intensified__expression-Gene_RBP
Caption: Supplementary data 5
Genes (35): PRRC2C, WDR3, DDX52, HNRNPC, NUP35, SLBP, HNRNPU, PABPC1, ZFP36, DKC1, EIF4E, EIF3A, MBNL1, FASTKD2, FKBP4, NXF1, GRSF1, ESF1, DDX3Y, DDX20, EIF4A3, KRR1, EXOSC9, PNPT1, RBM47, ZRANB2, ADD1, PABPC4, RBM17, HNRNPA0, DDX47, ILF3, NCBP2, IGF2BP2, PKM

Column: mmc5.xlsx-RBP_Target_link-TargetGene
Caption: Supplementary data 5
Genes (104): CSF2, IL6, IL1B, PGLYRP2, MALT1, CD274, EIF2AK2, FFAR2, MAP2K3, PANX1, TRIM21, PTGS2, TGFB3, IFNB1, IL18, PER1, TNFRSF21, POLR1C, ADORA2B, STAT5A, P2RX7, CCL19, LRRFIP1, CCR7, LITAF, TMF1, CCL2, IL10, UBC, IRF1, GPRC5B, IGF2BP2, KLF4, CD83, TNFSF15, CTNNB1, CD80, TLR4, PPM1B, SMAD3, PTGER4, TRIB2, FGR, IL33, MEFV, IFIH1, NLRX1, RIPK1, CD86, NOD2, ISG15, TLR7, IL12B, SERPINB7, ASB1, ANKRD42, AGPAT2, RARA, ZFP36, CMKLR1, LYN, STAT5B, LEF1, BCL3, IL27RA, CASP1, MAPKAPK2, IRF8, DTX4, ZC3H12A, REL, IFI16, IL36RN, RAB7B, IDO1, F2R, TLR8, IL18R1, CD24, TNFRSF4, SERPINF2, IL36G, TRIM25, SNAI2, IL1A, IRAK3, HMOX1, IL17RA, CYLD, C3AR1, CLEC4E, GATA6, INPP5D, PDE4B, RIPK2, TLR1, NFKB2, TRIM38, GLMN, HERC5, POLR3D, IL15, LRRC32, TLR2
